Paper: PMC6122955
Source: Rummagene, which extracts columns of genes from supplementary tables. Genes are given as human symbols even where the study used another organism, and not in the table's order.

Column: elife-33947-fig1-data1.xlsx-Figure_1E-Unnamed_0; elife-33947-fig1-data1.xlsx-Figure_1E-NY15_P1; elife-33947-supp2.xlsx-CSC50_qPCR-CSC50_genes_relative_expression_-_related_to_Figure_1A
Caption: Quantitation of tumorspheres, P2 subpopulation-enriched transcripts, and HNF1A mRNA
Genes (50): RCSD1, HTR1D, IGFBP1, DNAJC22, CHRM3, HAS3, FGD4, HNF4A, SAMD5, SLC4A11, TTLL6, GNAI1, AGTR1, DPP4, SLCO1C1, TBC1D9, WNK4, CD24, HSPG2, TMPO, H1-3, JPH1, LIMK2, NID1, ZNF438, NR5A2, COL17A1, NMUR2, LGR5, FERMT1, SLFN13, AGR2, SLC15A1, CABLES1, CCR6, RGS17, GPRC5D, HNF1A, ANXA10, GCHFR, HTR1B, CCDC198, ALDH1A1, CDH17, NR0B2, TESC, CIT, SLC38A1, GTSE1, A1CF

Column: elife-33947-supp2.xlsx-NY8_v_NY15_DE_Bru-seq-HNF1A-regulated_genes_Bru-seq_after_shRNA_in_NY8_or_NY15_cells_-_related_to_Figure_7A
Caption: HNF1A upregulated genes, though less highly ranked (rank #60; z-score = 2.104; 47/231 genes; **Supplementary file 2**)  Data for generating PDA subpopulation heatmap and HNF1A target gene data (Excel spreadsheet).Contents of each worksheet are as follows: worksheet 1) notes for summary tables; worksheet 2) Primers for qPCR validation of CSC50 genes; worksheet 3) table includes values represented in the Figure 1E where values are fold changes relative to HL or LH, as indicated; worksheet 4) NY8 and NY15 Bru-seq data related to Figure 7A; worksheet 5) NY8 and NY15 ChIP-seq data related to Figure 7B with information regarding enhancer binding; worksheet 6) summary of selected genes in expression vs survival in TCGA PAAD tumors - related to Figure 7E, S9A, and S9B, worksheet 7) HNF1A-upregulated and -bound genes: association between gene expression and survival in TCGA PAAD tumors - related to Figure 7E; worksheet 8) HNF1A-upregulated genes: association between gene expression and survival in TCGA PAAD tumors - related to Figure 7—figure supplement 1A; worksheet 9) HNF1A-downregulated genes: association between gene expression and survival in TCGA PAAD tumors - related to Figure 7—figure supplement 1B; worksheet 10) TCGA donors used in survival analysis - related to Figure 7E, Figure 7—figure supplement 1A and B; worksheet 11) Overrepresented TF-binding motifs in cancer stem cell gene set (CSC50), oPOSSUM3 results - related to Figure 1; worksheet 12) predicted HNF1A targets - related to Figure 1; worksheet 13) overrepresented TF-binding motifs in HNF1A upregulated genes, oPOSSUM3 results - related to Figure 7D; worksheet 14) overrepresented TF-binding motifs in HNF1A downregulated genes, oPOSSUM3 results - related to Figure 7D; worksheet 15) predicted POU5F1 targets - related to Figure 7D; worksheet 16) HNF1A ChIP-seq peak enhancer overlap, NY15 replicate 1 (rep1) - related to Figure 7B; worksheet 17) A ChIP-seq peak enhancer overlap, NY15 replicate 2 (rep2) - related to Figure 7B; worksheet 18) HNF1A ChIP-seq peak enhancer overlap, NY8 replicate 1 (rep1) - related to Figure 7B; worksheet 19) HNF1A ChIP-seq peak enhancer overlap, NY8 replicate 2 (rep2) - related to Figure 7B
Genes (708): LYZ, PGAP4, EPHA2, AKR1C1, LMAN2L, TJP2, FERMT1, CAPN8, PJA1, FAM20C, MBP, ALCAM, STX7, PEA15, KIF13B, AKAP1, SERPINA5, HHEX, H2AC4, SLC37A1, PYROXD1, INPP1, SLCO1B1, UGT1A8, CAPN1, TMEM139, GATA2, FGD4, AGFG2, CITED2, MST1R, ISOC2, LIF, KIF16B, ERBB3, ANPEP, SLC37A2, TIMP1, TNIP1, HAVCR1, NAA38, NR5A2, NUAK1, ALOX5, PARD6B, MGP, SYNM, RDH5, SELENOM, ACER3, OAS3, CYP3A5, LOXL1, WWC1, RHOF, ANKRD36B, S100A2, DUOX2, SNRK, BCL2L1, TUFT1, ASS1, BAMBI, POLR3GL, FMO5, REG4, DIO2, TOX3, TMC7, FABP4, DDI2, WLS, ADM, H2BC13, INSIG2, TMEM81, PLEKHA7, CACNA2D1, STIL, SCD, CIBAR1, NGRN, GGT6, SH2D4A, SLC22A3, CXXC5, PLOD2, FAM107B, HGD, NR2F1, STON1, PIAS3, CLDN12, CMPK1, ST6GALNAC6, SHROOM3, TESC, KIAA0040, TNFRSF10B, TUBB3, KLF3, FOS, NFXL1, MRPL34, NUMBL, CD55, CD59, SPECC1, MARVELD1, DNAJB1, CXCL2, DAPK1, P2RX4, LAMB3, PIK3CG, LMO7, SPTLC2, MYO6, CAPG, KCNK5, COPZ2, FASN, UROS, EPB41L4B, ABCB6, BAG1, FAM241A, PAPPA, CHMP4C, DUSP23, RASSF3, C6orf132, CXCL16, PAQR8, MIA2, PDLIM4, MANSC1, SOWAHC, CACNG6, RHPN2, AKT1S1, SLCO1B3, PGD, MMP28, FAM117B, MTAP, ITPR2, RNF43, AADAC, TNFRSF10A, POFUT4, AHR, GMDS, SRPRB, TANK, EFNB1, SH3D19, TSC22D1, PLCXD2, IFNAR2, QNG1, GCLM, IFNGR2, RBPMS, LIPH, POLR3K, SFN, RIOK3, TPM1, ENG, SPARC, TRAM2, B4GALT2, ARHGEF10L, PIWIL4, DDIT4, CHCHD10, MLXIP, VWA1, BACH1, CLMN, FN1, ASPHD1, FAM135A, PSAT1, GLA, UGT1A7, ADGRG6, B3GALNT1, PAK1, ATP5MGL, JUP, NIPAL2, FUT4, MYH15, HS3ST1, RPP21, STEAP1, KCNK1, FAM110C, PLEK2, GPRC5A, TP53I11, KIRREL1, IER2, G6PD, SAMD12, H3C1, ZNF174, BMP4, CD9, ASNS, GAREM1, PLXNA1, NME4, LIFR, HSD17B2, GPX2, LGMN, SRPX2, LIMCH1, OSBPL6, ADGRF1, B3GALT5, FAM3C, MRGBP, TRIM25, C12orf75, SLC35D2, STC1, SMIM3, C1orf116, TMEM208, ALDH1L1, CCNG2, UPP1, CHKA, SPCS1, ANKRD36, ZHX2, TMEM97, SHISA5, SPATA6L, TGFB1I1, UNC13D, HEG1, NQO1, LGR4, CDC42EP2, PSMB10, LCN2, RASEF, EPB41L2, PLA2R1, F2RL1, TEP1, HOXC12, TXNIP, FRMD4B, CTNND1, C4BPB, SOX12, ANXA3, LGALS4, POPDC3, EPS8L3, SEMA4B, APRT, PALM2AKAP2, PTPN3, H1-3, LGALS3, SLMAP, CASP10, PYGL, DPP4, FOXL1, TNFRSF11B, EPHX1, TTLL7, SNAI1, SOX21, PPP1R3C, ITGA6, CNN3, PLCL2, HOXA6, FKBP10, GPR173, TUBG2, MOK, RIPOR1, GDPGP1, UQCC3, ARFGEF3, HOXB7, TACSTD2, SLC5A6, DSC2, CPM, IFITM2, IRS2, CEP126, TTC36, EPB41L1, CEMIP2, DNAJC22, KCNRG, PCSK5, B3GNT3, SLC16A5, HNF4A, GPR39, IRF2BPL, CCDC68, P3H2, YOD1, ITGB4, MAMDC2, DIAPH1, ABCC4, DKK3, STOM, PTPN13, SLC14A1, PFDN6, LY6E, BAIAP2L1, TRIM2, MAL2, PLS1, BMAL2, TC2N, CEACAM6, FRRS1, LOX, ZEB2, ANKRD37, SAMD5, BCL2L15, PPP1R35, DLG3, NXPE2, ESAM, FOXC1, FER1L6, TFF2, EEPD1, STARD7, CYB5D1, JPH1, PTGIS, SLC10A5, MCU, S1PR3, DGKA, SLC18B1, RASSF6, HKDC1, ARHGAP24, ZC3H12A, INO80C, EHF, ARL14, PARM1, NAB2, FUT8, FST, STEAP3, SORT1, H2BC14, PERP, THBS1, MTCP1, DSEL, CXADR, ANKDD1A, CARMIL1, LAMC2, SDCBP, SDC3, XRCC4, SERPINB1, LDB1, ANXA6, GCKR, HSPA2, SIX3, PLSCR4, SPINT1, TMCC3, TNS4, CUEDC1, TSPAN8, PRDM8, NYAP2, USP5, PRICKLE1, EDARADD, ZIC2, PFKFB2, SFR1, UPK1B, TMEM62, NMUR2, TLE4, TENT5C, RIN2, HOXC13, IPO4, CD24, SLC25A39, MET, OTULINL, PRSS3, TNFSF10, GALNT5, LPCAT4, EPCAM, PLEKHA6, TBC1D4, CLMP, G0S2, MERTK, LRATD2, TCF7L2, HEXIM1, OAS1, H2AC8, GCNT3, SLC35F3, CTSL, EFEMP1, KLF5, PRTG, FRK, ARHGAP42, SMIM10, FZD5, PLXNA2, DHRS9, INAVA, DSP, TSLIG3A, DIAPH2, AGR2, NR0B2, RASA1, CAVIN3, CSF1, ALDH2, SACK1H, NHSL3, CTSD, TINAGL1, ENO2, ALDH1A3, FRMD3, ARHGAP27, TBX15, PLCD3, ARHGAP10, TMEM144, P2RY1, SPINT2, PTPRH, SERPINA1, SYDE2, LURAP1L, STK39, MACIR, ADGRL2, CTH, LRIG3, S100A10, RPP25, ANK3, CCDC198, MARCKS, SERPINB9, FGFBP1, TCP11L2, SERINC5, ITGB6, RGS2, NR2F2, STEAP2, RAB11FIP1, ANTXR2, CDH17, MAZ, AVPI1, IL6, SLC61A1, ZNF860, ABLIM1, PPP1R1C, BICC1, SMAGP, GNG11, PLEKHA1, SCG2, TMTC2, CDON, DUSP5, CRIP2, CXCL5, SAV1, CXCL3, TMEM86B, MLLT11, CYP1B1, LSR, STN1, IFITM10, GBP4, GDI1, GNE, ANXA4, REEP4, MYO1E, PPIF, PRELID2, CCN6, IMP3, DOCK5, RBM47, PKP2, TBC1D2, TRIB3, CTSE, LIMA1, PLAT, VKORC1, SIX1, GASK1B, FGD6, ABCC2, MBOAT1, H2BC15, RBMS2, TAS2R43, CARD11, F11R, CYP24A1, CD47, EPHX4, JDP2, CTTNBP2NL, MMP1, DSG2, FZD7, ZNF165, PCSK9, SCO2, SERPINA3, PKN2, RAB24, CEACAM1, SAT1, TRNP1, HILPDA, MBOAT2, SDR16C5, ABHD17C, IER5L, BCAS1, ME1, BCL2L11, CCL20, SEMA4C, WBP1, CHAC1, NIPAL1, ZNF581, CTSS, TES, DNAJA4, PROSER2, H2AC7, VSIG1, BOLA1, PDE4D, AP1AR, CHMP2B, NXPE3, GJA1, POU2AF3, B3GNT5, ZNF488, BCL2L14, DPYD, EPS8L2, VEGFD, RTL8A, LRRC61, H3C10, GREB1L, TPD52L1, MAP2K3, EFNA1, TM4SF4, BCL10, LGALS3BP, CEMIP, GDA, PLEKHG3, FGFR1, COL17A1, PMEPA1, MTMR11, C11orf68, FTL, SQOR, SLFN13, CYBRD1, CRYZ, ZCCHC24, FLRT3, HSPG2, ACER2, EDN1, BIRC3, FLNB, DDR1, SLC16A6, FRMD5, OSGIN1, MRC2, AKR1C2, PEAR1, SLC16A4, CYTIP, GPR87, SIPA1L2, TENT5A, TMEM223, CALD1, TBC1D12, MRPS10, PPP2R2B, PGM2L1, MAPK3, DENND2D, RFFL, SESN2, SERPINB5, H2BC26, MUC13, HMOX1, RHBDL2, ZFP36, CD2AP, FUT2, RALB, ANXA10, INSC, COXFA4L3, P2RY2, VNN1, ANKRD22, VPS37B, CMKLR2, HYCC1, ESRP1, PELI2, GALC, ETHE1, PLEKHO1, NTSR1, ADRB1, IL20RA, CAMK2N1, TCIM, ZNF438, SFXN5, CMC4, PPP1R13B, PATJ, ASAP3, HOXA2, SLC12A4, ADIRF, MDK, FAM174B, GSE1, OSR1, TSPAN3, AKR1B1, SLC41A2, SULF2, ARRDC2, IFNLR1, RGS4, IL31RA, NFKBIZ, HNF4G, PDE4B, LRRC1, ZSCAN31, IFNGR1, TRIM31, FABP5, ELF3, MYO5C, IGFBP1, BBLN, KBTBD12

Column: elife-33947-supp2.xlsx-NY8_and_NY15_HNF1A_binding-HNF1A_binding_status_for_genes_differentially_expressed_in_NY8_and_NY15_cells_-_related_to_Figure_7B
Genes (275): SPECC1, TTLL7, MYO5C, ANXA3, STEAP1, MACIR, NR5A2, STEAP2, TES, OSGIN1, ZEB2, LIMA1, TNFSF10, PPP1R13B, PARD6B, P2RY2, ZHX2, AKR1B1, PPP2R2B, ZNF438, SLC35D2, CAPN8, NIPAL1, AHR, ANKRD22, HKDC1, B3GNT3, ERBB3, CCDC198, MTMR11, KIAA0040, ADGRG6, CDH17, COL17A1, FRMD5, ANKRD36B, DGKA, IFNAR2, LGMN, RBM47, KLF5, MAMDC2, CACNA2D1, SEMA4B, TRIM31, ABCB6, SPINT1, PRELID2, LAMB3, FABP4, LSR, CDON, RBPMS, B3GNT5, RASEF, FMO5, DPP4, PIK3CG, MANSC1, NMUR2, KLF3, ARHGEF10L, RGS4, FGD6, JPH1, F2RL1, SAT1, ITGB6, CTSE, MYH15, SERPINA3, FUT8, STN1, HSPG2, KCNK1, NR0B2, ALOX5, CRYZ, ESRP1, SYNM, MUC13, PROSER2, BCAS1, PLS1, PCSK5, IRS2, ARHGAP24, GPX2, IL20RA, OAS1, LAMC2, IGFBP1, ANPEP, GPR87, ADGRF1, ANXA10, F11R, PERP, LGALS4, SDR16C5, CTSD, OTULINL, SLC16A5, KCNK5, FGD4, IL6, EPS8L3, FLRT3, BCL2L15, LGALS3, SAMD12, DENND2D, DIAPH2, TSPAN3, PLEKHA1, ANXA4, SLCO1B3, FAM135A, BACH1, SH3D19, EPHX1, SPARC, FGFBP1, SAV1, INSC, LPCAT4, VNN1, CSF1, CD55, BCL10, DUOX2, PKN2, THBS1, ALDH1A3, ITPR2, SLC35F3, KIF13B, DLG3, MCU, NXPE2, KBTBD12, SLC22A3, SLCO1B1, MYO6, AP1AR, LMO7, HSD17B2, LCN2, AGR2, RASSF6, SPINT2, PELI2, HNF4G, TMC7, TBC1D4, GJA1, ABHD17C, GCNT3, ELF3, CYTIP, TC2N, C6orf132, DAPK1, SQOR, TOX3, MMP28, CCL20, CTTNBP2NL, WWC1, CYP3A5, CEACAM1, FUT4, HMOX1, CEP126, FAM3C, CHKA, GATA2, PTPRH, ADRB1, DSP, ITGA6, LRRC1, SYDE2, TACSTD2, TINAGL1, CITED2, G6PD, TRNP1, OSBPL6, LIPH, C4BPB, CPM, BCL2L14, B3GALT5, MAL2, BAIAP2L1, CARD11, EPB41L1, LIMCH1, GPRC5A, SNAI1, FRMD4B, PRSS3, EEPD1, VPS37B, HAVCR1, INAVA, CHMP4C, CHMP2B, CD24, CLMP, TM4SF4, VSIG1, EPCAM, PATJ, STC1, ZSCAN31, GREB1L, PLA2R1, AKR1C1, RHOF, PAQR8, GDA, TESC, SPATA6L, IFITM10, SAMD5, CXCL3, MGP, TMEM144, EDN1, MRC2, AKR1C2, HEG1, SFR1, PLEKHA6, MBOAT1, SDCBP, SLC37A1, CMKLR2, DSC2, PYGL, EHF, FAM110C, MIA2, DDR1, LRATD2, HNF4A, SERPINB5, MST1R, HS3ST1, RASA1, DUSP5, CYP24A1, TMTC2, PIWIL4, GALC, TRIB3, C1orf116, SHROOM3, P3H2, PPP1R1C, ARL14, ARHGAP42, FERMT1, ARHGAP27, GALNT5, DHRS9, UPK1B, CXADR, ZNF165, FUT2, PFKFB2, FOS, DSG2

Column: elife-33947-supp2.xlsx-HNF1A_activated_bound_survival-HNF1A-upregulated_and_-bound_genes_association_between_gene_expression_and_survival_in_TCGA_PAAD_tumors_-_related_to_Figure_7E
Genes (132): NR0B2, GALNT5, CHMP2B, ADRB1, IL20RA, TESC, PAQR8, INAVA, PLEKHA1, PLS1, RHOF, MTMR11, TM4SF4, STEAP1, ELF3, AGR2, PCSK5, NMUR2, WWC1, COL17A1, CDH17, CXADR, GCNT3, RBM47, CYP24A1, CHKA, FAM3C, VNN1, SEMA4B, KIAA0040, CCL20, HS3ST1, IFNAR2, ABHD17C, OAS1, EPCAM, ARHGEF10L, IGFBP1, HSD17B2, PRELID2, CD55, EPB41L1, ITGB6, SLC16A5, ALDH1A3, MYH15, PERP, ITGA6, DAPK1, TES, PROSER2, HSPG2, MANSC1, PLA2R1, ARL14, UPK1B, SQOR, KCNK5, PIK3CG, MAL2, FGD4, KLF5, NR5A2, ARHGAP42, HKDC1, GPX2, BCL10, EHF, ANXA10, LMO7, CXCL3, DUSP5, FAM135A, SLC37A1, SFR1, DHRS9, CEP126, KLF3, LIMA1, PARD6B, NIPAL1, SHROOM3, TMEM144, LRATD2, ANKRD22, CTTNBP2NL, IRS2, LAMC2, PKN2, EDN1, B3GNT5, SERPINA3, STEAP2, CTSE, AHR, DSG2, ADGRG6, LGALS4, ANXA4, CPM, CCDC198, MIA2, C1orf116, KCNK1, HNF4A, GDA, DPP4, TRNP1, MBOAT1, EEPD1, FERMT1, GPR87, CYP3A5, FLRT3, LGALS3, MYO6, PPP1R13B, SAMD5, CLMP, FGD6, INSC, LAMB3, TOX3, KIF13B, LRRC1, DLG3, CEACAM1, BCL2L15, ZNF438, SLC22A3, BCAS1, HAVCR1

Column: elife-33947-supp2.xlsx-HNF1A_activated_survival-HNF1A-upregulated_genes_association_between_gene_expression_and_survival_in_TCGA_PAAD_tumors_-_related_to_Figure_7-figure_supplement_1A
Genes (229): LAMC2, PLEKHA1, SQOR, HSD17B2, NR5A2, FRMD5, BACH1, SAV1, EEPD1, INSC, WWC1, RBM47, SDR16C5, TMEM144, VSIG1, FERMT1, DDR1, PLEKHA6, MUC13, ERBB3, SAMD5, PROSER2, SLCO1B3, MIA2, TMC7, PKN2, NR0B2, DSC2, KCNK5, DUOX2, FGD4, FOS, CPM, LIPH, CXCL3, MBOAT1, GPX2, ANXA3, MYH15, EPCAM, IGFBP1, PIK3CG, KCNK1, CRYZ, MYO6, FUT2, STEAP2, RASA1, CEACAM1, FAM3C, B3GALT5, SLC35D2, TC2N, PERP, GDA, C4BPB, IFNAR2, KLF5, BAIAP2L1, DGKA, PLA2R1, KIAA0040, ARHGAP42, FMO5, HKDC1, TSPAN3, TINAGL1, HNF4G, LIMA1, PLS1, MYO5C, TRNP1, TRIB3, DIAPH2, ARHGAP24, ARHGAP27, LGMN, DHRS9, KIF13B, DLG3, SAMD12, ITGB6, MTMR11, KLF3, PPP1R13B, DPP4, CYP24A1, FLRT3, SDCBP, BCL2L14, GPR87, HS3ST1, LGALS4, SERPINB5, DAPK1, SFR1, SERPINA3, FUT8, ADGRG6, SEMA4B, TMTC2, ALOX5, UPK1B, MMP28, B3GNT3, LMO7, SPINT1, NMUR2, PATJ, SLC22A3, COL17A1, F11R, FRMD4B, NIPAL1, FAM135A, IL20RA, CHMP4C, TRIM31, AP1AR, CHKA, LSR, ITGA6, DENND2D, GALNT5, AGR2, F2RL1, CLMP, SAT1, PFKFB2, B3GNT5, ALDH1A3, PRSS3, ANXA4, SH3D19, EPB41L1, CCDC198, DUSP5, GCNT3, FGD6, SLCO1B1, SLC37A1, VNN1, EPS8L3, MCU, VPS37B, ZNF438, ANKRD22, HAVCR1, ESRP1, CDH17, GREB1L, EHF, LGALS3, FGFBP1, TESC, GPRC5A, LRATD2, MST1R, LAMB3, CYP3A5, ANXA10, NXPE2, AHR, RHOF, SLC16A5, PELI2, CHMP2B, CD24, KBTBD12, LCN2, MANSC1, PPP1R1C, INAVA, CCL20, PCSK5, ZNF165, CXADR, PARD6B, IRS2, SPINT2, TACSTD2, DSG2, LPCAT4, SLC35F3, ZHX2, PAQR8, ELF3, ANKRD36B, MAL2, SPATA6L, DSP, BCAS1, P2RY2, PIWIL4, CARD11, GALC, ABHD17C, ADRB1, PRELID2, PTPRH, HSPG2, FUT4, OAS1, CEP126, CAPN8, CTTNBP2NL, RASEF, SHROOM3, BCL10, LRRC1, RBPMS, ADGRF1, ARL14, FAM110C, STEAP1, C1orf116, C6orf132, RASSF6, HNF4A, JPH1, CD55, TOX3, TES, CTSE, ARHGEF10L, BCL2L15, TM4SF4, EDN1, STN1

Column: elife-33947-supp2.xlsx-HNF1A_repressed_survival-HNF1A-downregulated_genes_association_between_gene_expression_and_survival_in_TCGA_PAAD_tumors_-_related_to_Figure_7-figure_supplement_1B
Genes (45): RGS4, ITPR2, ANPEP, ABCB6, SYDE2, EPHX1, TBC1D4, CACNA2D1, SPARC, OSGIN1, GJA1, TTLL7, THBS1, IL6, LIMCH1, MGP, G6PD, CSF1, FABP4, MAMDC2, MRC2, CTSD, SPECC1, AKR1C1, OSBPL6, CYTIP, PPP2R2B, SNAI1, CMKLR2, GATA2, PYGL, AKR1C2, AKR1B1, ZSCAN31, HMOX1, ZEB2, P3H2, CITED2, STC1, MACIR, OTULINL, CDON, HEG1, TNFSF10, SYNM

Column: elife-33947-supp2.xlsx-predicted_HNF1A_targets-Predicted_HNF1A_targets_-_related_to_Figure_1; elife-33947-supp2.xlsx-predicted_HNF1A_targets-Unnamed_1
Genes (17): TTLL6, CABLES1, TBC1D9, HNF4A, SLC38A1, NR5A2, A1CF, ALDH1A1, SLCO1C1, ANXA10, HNF1A, CIT, GPRC5D, LGR5, CDH17, CCDC198, COL17A1

Column: elife-33947-supp2.xlsx-predicted_POU5F1_targets-Predicted_POU5F1_targets_-_related_to_Figure_7D; elife-33947-supp2.xlsx-predicted_POU5F1_targets-Unnamed_1
Genes (13): GATA2, SNAI1, TTLL7, LIMCH1, ZEB2, CYTIP, P3H2, CITED2, CDON, PYGL, CACNA2D1, TBC1D4, ITPR2
